Source: Rummagene, which extracts columns of genes from supplementary tables. Genes are given as human symbols even where the study used another organism, and not in the table's order.

Genes (7): CDK1, TOP2A, TYMS, MKI67, CCNA2, STMN1, UBE2C
Column: ccr-26-0738_supplementary_table_s2_suppts2.xlsx-Marker-Unnamed_1

Genes (8): MYC, PUS7, POLR1G, RRS1, NOP16, RPL22L1, DNAJC12, WDR12
Column: ccr-26-0738_supplementary_table_s2_suppts2.xlsx-Marker-Unnamed_2

Genes (7): GNLY, GZMA, GZMH, PRF1, CXCR6, CCL4, NKG7
Column: ccr-26-0738_supplementary_table_s2_suppts2.xlsx-Marker-Unnamed_3

Genes (8): ENTPD1, LAG3, CCR4, TNFRSF4, IL2RA, TNFRSF18, FOXP3, CTLA4
Column: ccr-26-0738_supplementary_table_s2_suppts2.xlsx-Marker-Unnamed_4

Genes (5): IL7R, DUSP2, SELL, LEF1, TCF7
Column: ccr-26-0738_supplementary_table_s2_suppts2.xlsx-Marker-Unnamed_5

Genes (6): CCR7, SELL, MAL, TCF7, LEF1, TXK
Column: ccr-26-0738_supplementary_table_s2_suppts2.xlsx-Marker-Unnamed_6

Genes (6): IL7R, LTB, DPP4, ANXA1, SELL, KLRB1
Column: ccr-26-0738_supplementary_table_s2_suppts2.xlsx-Marker-Unnamed_7

Genes (5): CST7, CCL5, EOMES, GZMA, GZMK
Column: ccr-26-0738_supplementary_table_s2_suppts2.xlsx-Marker-Unnamed_8

Genes (5): NKG7, GNLY, FGFBP2, GZMH, CCL4
Column: ccr-26-0738_supplementary_table_s2_suppts2.xlsx-Marker-Unnamed_9

Genes (7): CTLA4, LAYN, IKZF2, CCR8, FOXP3, IL2RA, TIGIT
Column: ccr-26-0738_supplementary_table_s2_suppts2.xlsx-Marker-Unnamed_10

Genes (6): MAL, LEF1, SELL, BACH2, CCR7, TCF7
Column: ccr-26-0738_supplementary_table_s2_suppts2.xlsx-Marker-Unnamed_11

Genes (7): SELL, LTB, BACH2, KLRB1, TNFRSF25, IL7R, DPP4
Column: ccr-26-0738_supplementary_table_s2_suppts2.xlsx-Marker-Unnamed_12

Genes (5): TNIP3, DUSP2, CST7, EOMES, GZMK
Column: ccr-26-0738_supplementary_table_s2_suppts2.xlsx-Marker-Unnamed_13

Genes (5): FGFBP2, ZNF683, CX3CR1, GNLY, PRF1
Column: ccr-26-0738_supplementary_table_s2_suppts2.xlsx-Marker-Unnamed_14

Genes (6): CADM1, CXCR6, ITGA1, CTLA4, HAVCR2, PDCD1
Column: ccr-26-0738_supplementary_table_s2_suppts2.xlsx-Marker-Unnamed_15

Genes (5): CX3CR1, FCGR3A, S1PR5, FGFBP2, GNG2
Column: ccr-26-0738_supplementary_table_s2_suppts2.xlsx-Marker-Unnamed_16

Genes (5): GPR183, TCF7, IL7R, NCAM1, CCR7
Column: ccr-26-0738_supplementary_table_s2_suppts2.xlsx-Marker-Unnamed_17

Genes (6): CD14, FCN1, S100A8, VCAN, S100A12, IL1B
Column: ccr-26-0738_supplementary_table_s2_suppts2.xlsx-Marker-Unnamed_18

Genes (6): FCGR3A, CDKN1C, SETBP1, CD300H, LILRB2, HES4
Column: ccr-26-0738_supplementary_table_s2_suppts2.xlsx-Marker-Unnamed_19

Genes (8): LYVE1, C1QC, FOLR2, C1QA, GPR34, GPNMB, APOE, SELENOP
Column: ccr-26-0738_supplementary_table_s2_suppts2.xlsx-Marker-Unnamed_20

Genes (5): APOE, THBS1, GPNMB, APOC1, SPP1
Column: ccr-26-0738_supplementary_table_s2_suppts2.xlsx-Marker-Unnamed_21

Genes (7): APOBEC3A, CD274, CXCL11, CXCL10, IDO1, ACOD1, IL27
Column: ccr-26-0738_supplementary_table_s2_suppts2.xlsx-Marker-Unnamed_23

Genes (6): THBD, XCR1, CLEC9A, IRF8, CADM1, BATF3
Column: ccr-26-0738_supplementary_table_s2_suppts2.xlsx-Marker-Unnamed_24

Genes (5): CD1E, CLEC10A, CD1C, FCER1A, IRF4
Column: ccr-26-0738_supplementary_table_s2_suppts2.xlsx-Marker-Unnamed_25

Genes (6): IDO2, CCR7, IDO1, CCL19, LAMP3, FSCN1
Column: ccr-26-0738_supplementary_table_s2_suppts2.xlsx-Marker-Unnamed_26

Genes (6): TCF4, LILRA4, IRF7, CLEC4C, TNFRSF21, IL3RA
Column: ccr-26-0738_supplementary_table_s2_suppts2.xlsx-Marker-Unnamed_27

Genes (5): TNFRSF13B, MS4A1, HLA-DRA, CD27, CD74
Column: ccr-26-0738_supplementary_table_s2_suppts2.xlsx-Marker-Unnamed_29

Genes (5): MZB1, SDC1, IRF4, XBP1, PRDM1
Column: ccr-26-0738_supplementary_table_s2_suppts2.xlsx-Marker-Unnamed_30

Genes (11): TOP2A, BIRC5, PCLAF, TYMS, TUBB, STMN1, MKI67, CENPF, PCNA, HMGB2, UBE2C
Column: ccr-26-0738_supplementary_table_s3_suppts3.xlsx-Signature-Unnamed_1

Genes (6): GZMA, PRF1, GZMB, GZMH, NKG7, GNLY
Column: ccr-26-0738_supplementary_table_s3_suppts3.xlsx-Signature-Unnamed_2

Genes (14): IKZF2, PDCD1, ENTPD1, HAVCR2, ICOS, TIGIT, FOXP3, IL10RA, IKZF4, IL2RA, LAG3, TGFB1, CTLA4, CCR4
Column: ccr-26-0738_supplementary_table_s3_suppts3.xlsx-Signature-Unnamed_3

Genes (49): TUBB4B, PIK3IP1, PPP1R15A, ZFP36, JUN, TMEM123, EIF3E, NR4A2, AREG, FOSB, CCR7, TOB1, ZNF331, DUSP2, CXCR4, LEPROTL1, RGS1, NFKBIA, DUSP1, BTG2, TXNIP, FOS, MYADM, CREM, GZMK, RGS2, KLF6, GPR183, IER2, IL7R, DNAJA1, SELL, SLC2A3, PIK3R1, TUBA4A, BIRC3, GADD45B, TNFAIP3, YPEL5, LTB, RGCC, FAM177A1, JUNB, CD69, ANXA1, CD55, DNAJB1, TSC22D3, LMNA
Column: ccr-26-0738_supplementary_table_s3_suppts3.xlsx-Signature-Unnamed_4

Genes (26): LCK, MICB, CD247, CD3E, PTPRC, CD3G, STAT5B, ALKBH5, CCR9, KLRC1, JAG2, SOX4, GPR18, SYK, SOX13, STAT5A, NCKAP1L, EGR3, JAML, ITK, TCF7, LEF1, LILRB1, MICA, CXADR, NOD2
Column: ccr-26-0738_supplementary_table_s3_suppts3.xlsx-Signature-Unnamed_5

Genes (8): CXCL13, HAVCR2, PDCD1, CD101, ENTPD1, TIGIT, LAG3, TOX
Column: ccr-26-0738_supplementary_table_s3_suppts3.xlsx-Signature-Unnamed_6

Genes (16): KYNU, CCL5, IDO1, CXCL9, CXCL10, CXCL11, IL1A, TNF, CCR7, CD40, IL1B, IL6, CD86, IRF1, IL23A, IRF5
Column: ccr-26-0738_supplementary_table_s3_suppts3.xlsx-Signature-Unnamed_7

Genes (34): CCL24, MMP9, WNT7B, IRF4, VEGFD, EGF, MMP19, CTSA, VEGFC, CTSC, LYVE1, CTSD, FN1, IL4R, CCL17, VEGFB, TGFB1, TGFB3, CLEC7A, VTCN1, CCL20, MSR1, CCL18, CCL4, FASLG, TGFB2, CTSB, CD276, TNFSF12, CCL22, MMP14, VEGFA, TNFSF8, CCL13
Column: ccr-26-0738_supplementary_table_s3_suppts3.xlsx-Signature-Unnamed_8

Genes (25): E2F3, TNFAIP6, PTK2, FGF18, ITGAV, FGFR1, PDGFA, HEY1, NOTCH1, TYMP, MMP9, STC1, FYN, CXCR4, CD44, EDN1, JAG2, SPP1, VEGFA, CCND2, VCAN, EZH2, JAG1, VAV2, CCNE1
Column: ccr-26-0738_supplementary_table_s3_suppts3.xlsx-Signature-Unnamed_9

Genes (23): HLA-DMA, HLA-DMB, HLA-E, HLA-C, HLA-DQA1, TAP1, HLA-DOA, PSME2, HLA-DPA1, CTSS, HLA-F, HLA-A, HLA-DRB5, HLA-DQA2, B2M, TAPBP, HLA-DPB1, HLA-DRB1, HLA-B, HLA-DRA, CIITA, HLA-DQB1, PDIA3
Column: ccr-26-0738_supplementary_table_s3_suppts3.xlsx-Signature-Unnamed_11

Genes (10): MMP14, APOE, DAB2, CX3CR1, TGFBI, LYVE1, MS4A7, MRC1, CD163, CD74
Column: ccr-26-0738_supplementary_table_s3_suppts3.xlsx-Signature-Unnamed_12

Genes (200): CCL5, HERC6, PTPN2, PLSCR1, TRIM25, PIM1, SERPING1, NAMPT, IFI27, PSMB8, STAT4, ISG15, FCGR1A, CASP4, DHX58, IRF4, LAP3, SOD2, CXCL9, GCH1, NCOA3, PSME1, CD40, EIF2AK2, PSMA3, WARS1, HIF1A, TNFAIP3, TRIM26, CD86, CD69, PARP14, TXNIP, UPP1, BTG1, RBCK1, STAT1, IL2RB, CMKLR1, IL10RA, SECTM1, LATS2, TNFAIP2, CD274, IDO1, LCP2, IFIT3, GBP6, MVP, HLA-A, ISOC1, NFKB1, OAS2, IFITM3, RSAD2, OGFR, PTPN1, CCL7, CD74, GPR18, PFKP, USP18, IRF7, ARID5B, C1S, RIPK2, TAP1, PNP, GBP4, CFH, PSMB9, ST3GAL5, TAPBP, PSMA2, IL6, CXCL10, EIF4E3, TNFSF10, MX2, PNPT1, HLA-DQA1, IFI35, SAMD9L, IFIT2, HLA-G, C1R, IFI30, IL18BP, CASP7, CMTR1, NUP93, VAMP8, VCAM1, TDRD7, PSMB2, LYSMD2, TRAFD1, ZNFX1, IRF2, OASL, FAS, PDE4B, ICAM1, PTPN6, IRF9, P2RY14, RNF31, CASP8, DDX60, GZMA, CSF2RB, PSMB10, CCL2, VAMP5, IFIT1, SSPN, ZBP1, MT2A, ST8SIA4, RNF213, CASP3, XAF1, IL15RA, IL15, IL4R, TMT1B, FPR1, TOR1B, OAS3, HLA-B, SLC25A28, IFITM2, FGL2, IRF8, TRIM14, SELP, MYD88, CASP1, UBE2L6, SPPL2A, IFIH1, B2M, SOCS3, HLA-DMA, JAK2, CIITA, TRIM21, LGALS3BP, EPSTI1, PML, MX1, SLAMF7, KLRK1, SAMHD1, PARP12, RIGI, IFNAR2, CMPK2, MTHFD2, BST2, IFI44L, CD38, ITGB7, RIPK1, PELI1, RTP4, XCL1, STAT3, RAPGEF6, IRF1, APOL6, BPGM, ARL4A, PLA2G4A, IRF5, BANK1, NLRC5, SRI, BATF2, SOCS1, HLA-DRB1, CXCL11, PTGS2, ISG20, IL7, PSME2, HELZ2, STAT2, LY6E, NFKBIA, NOD1, AUTS2, ADAR, NMI, CFB, TNFAIP6, SP110, MARCHF1, IFI44, CDKN1A
Column: ccr-26-0738_supplementary_table_s3_suppts3.xlsx-Signature-Unnamed_13

Paper: PMC13628104
